Paper: PMC4349982
Gene lists read by software from the paper's tables and supplementary files (Rummagene). Names were converted to human gene symbols, whatever the organism studied; row order is not kept.

Column: supp_M114.045575_mcp.M114.045575-12.xlsx-Sheet1-id_predicted_kinase
Caption: Supplemental Data
Genes (19): CAMK2A CDK1 CDK4 CLK1 GRK2 GRK4 MAK MAP2K6 MAPK1 MAPK11 MAPK3 MAPK8 PAK1 PKD1 PRKAA1 PRKAA2 PRKCA PRKCB RPS6KA1

Column: supp_M114.045575_mcp.M114.045575-7.xlsx-Proteomics_Matrigel-Gene_names
Caption: Supplemental Data
Genes (2394): AAAS AAK1 AARS1 AARS2 AASDHPPT AASS ABCC1 ABCD3 ABCE1 ABCF1 ABCF2 ABHD10 ABHD16A ABLIM1 ACAA1 ACAA2 ACACA ACAD9 ACADM ACADVL ACAT1 ACAT2 ACBD3 ACE ACIN1 ACLY ACO2 ACOT13 ACOT7 ACOT9 ACOX1 ACP2 ACSF2 ACSL1 ACSL3 ACSL4 ACSS2 ACTL6A ACTN1 ACTN4 ACTR1A ACTR2 ACTR3 ACYP1 ADAM10 ADAM17 ADAR ADD1 ADD3 ADGRL4 ADH5 ADK ADNP ADRM1 ADSL ADSS2 AFG3L2 AGFG1 AGK AGO2 AGPS AHCTF1 AHCY AHNAK AHNAK2 AHSA1 AIFM1 AIMP1 AIP AK1 AK2 AK3 AKAP12 AKAP8 AKAP8L AKR1A1 AKR1B1 AKR7A2 ALCAM ALDH16A1 ALDH18A1 ALDH1A1 ALDH1A2 ALDH1B1 ALDH2 ALDH3A2 ALDH4A1 ALDH6A1 ALDH7A1 ALDH9A1 ALDOA ALDOC ALYREF AMPD2 ANO10 ANP32A ANP32B ANPEP ANXA1 ANXA11 ANXA3 ANXA4 ANXA5 ANXA7 AP1B1 AP1G1 AP1M1 AP1S1 AP2A1 AP2A2 AP2B1 AP2M1 AP2S1 AP3B1 AP3D1 AP3M1 AP3S1 APEH APEX1 APLP2 APMAP APOL2 APOO APP APRT AQR ARAP3 ARCN1 ARF4 ARF5 ARFGAP1 ARFGAP2 ARFGAP3 ARHGAP1 ARHGAP17 ARHGAP18 ARHGDIA ARHGDIB ARHGEF1 ARHGEF2 ARHGEF7 ARID1A ARL2 ARL3 ARL6IP5 ARMCX3 ARPC1A ARPC1B ARPC2 ARPC3 ARPC5 ARPC5L ARRB1 ASL ASPH ATAD1 ATAD3A ATIC ATL3 ATP13A1 ATP1A1 ATP1B3 ATP2A2 ATP2B4 ATP5F1A ATP5F1B ATP5F1C ATP5F1D ATP5IF1 ATP5ME ATP5MG ATP5MK ATP5PB ATP5PD ATP5PF ATP5PO ATP6AP1 ATP6V0A1 ATP6V0D1 ATP6V1A ATP6V1B2 ATP6V1C1 ATP6V1E1 ATP6V1G1 ATP6V1H ATXN10 ATXN2 ATXN2L AUP1 B2M BAG2 BAG3 BAG6 BANF1 BASP1 BAX BAZ1B BCAM BCAP29 BCAP31 BCAS2 BCAT1 BCAT2 BCCIP BCKDHA BCR BCS1L BGN BLMH BLVRA BLVRB BMS1 BMX BNIP1 BOLA2 BPNT1 BPNT2 BRD4 BRIX1 BSG BTF3 BTF3L4 BUB3 BYSL BZW1 BZW2 C1QBP CAB39 CACNA2D1 CACYBP CAD CALCRL CALD1 CALR CALU CAMK2D CAND1 CANX CAP1 CAPG CAPN1 CAPN2 CAPNS1 CAPRIN1 CAPZA1 CAPZA2 CAPZB CARM1 CARS1 CAST CAT CAV1 CAV2 CAVIN1 CAVIN2 CAVIN3 CBR1 CBR3 CBX1 CBX3 CBX5 CCAR1 CCAR2 CCDC124 CCDC47 CCDC50 CCDC6 CCNK CCT2 CCT3 CCT4 CCT5 CCT6A CCT7 CCT8 CD109 CD2AP CD2BP2 CD44 CD47 CD81 CD9 CD93 CD99 CDC27 CDC37 CDC40 CDC42 CDC42BPB CDC42EP1 CDC50A CDC5L CDC73 CDH13 CDH5 CDIPT CDK1 CDK17 CDK5RAP3 CDK9 CDV3 CEBPZ CELF1 CEMIP2 CEP170 CERS2 CFAP20 CFDP1 CFL1 CFL2 CGNL1 CHCHD3 CHD4 CHERP CHID1 CHLSN CHMP1A CHMP1B CHMP2A CHMP3 CHMP4B CHORDC1 CHP1 CHTOP CIAO2B CIAPIN1 CIRBP CISD1 CISD2 CKAP4 CKAP5 CLASP1 CLEC14A CLIC1 CLIC4 CLIP1 CLN5 CLPB CLPP CLPTM1 CLPTM1L CLPX CLTA CLTB CLTC CLU CMPK1 CMTR1 CNDP2 CNN2 CNOT1 CNOT12 CNOT2 CNOT3 CNOT9 CNP CNPY2 CNPY3 CNRIP1 COA3 COIL COL18A1 COL4A2 COL5A2 COLGALT1 COMT COPA COPB1 COPB2 COPE COPG1 COPG2 COPS2 COPS3 COPS4 COPS5 COPS6 COPS7A COPS8 COPZ1 CORO1B CORO1C CORO7 COTL1 COX4I1 COX5A COX5B COX6C COX7C COXFA4 CPD CPNE1 CPNE3 CPOX CPPED1 CPSF1 CPSF3 CPSF6 CPSF7 CPT1A CPT2 CRAT CRELD2 CRIP2 CRKL CRNKL1 CRTAP CRYZ CS CSDE1 CSE1L CSK CSNK1A1 CSNK2A2 CSNK2B CSRP1 CSTB CSTF1 CSTF2 CSTF3 CTBP1 CTBP2 CTNNA1 CTNNB1 CTNNBL1 CTNND1 CTPS1 CTSA CTSB CTSC CTSD CTSZ CTTN CTTNBP2NL CUL1 CUL2 CUL3 CUL4A CUL4B CUL5 CWC15 CYB5B CYB5R1 CYB5R3 CYC1 CYCS CYFIP1 CYP20A1 CYP51A1 CYRIA CYRIB CZIB DAB2 DAD1 DAP3 DAPK3 DARS2 DAZAP1 DBI DBN1 DBR1 DCAF7 DCAF8 DCP1A DCPS DCTN2 DCTN3 DCTN4 DCXR DDAH1 DDAH2 DDB1 DDB2 DDOST DDX1 DDX17 DDX18 DDX20 DDX21 DDX23 DDX24 DDX27 DDX39B DDX3X DDX41 DDX42 DDX46 DDX47 DDX5 DDX50 DDX54 DDX6 DECR1 DECR2 DEK DENR DERA DHCR24 DHCR7 DHX15 DHX29 DHX30 DHX38 DHX9 DIABLO DIAPH1 DIDO1 DIMT1 DIP2B DIS3 DKC1 DLAT DLD DLST DNAJA1 DNAJA2 DNAJB1 DNAJB11 DNAJB4 DNAJC10 DNAJC11 DNAJC13 DNAJC3 DNAJC5 DNAJC7 DNAJC8 DNAJC9 DNM2 DNPEP DNTTIP2 DOCK4 DOCK6 DPF2 DPM1 DPP3 DPP7 DPP9 DPY19L1 DPY30 DPYSL2 DPYSL3 DRAP1 DRG1 DST DSTN DTYMK DUSP23 DUT DYNC1H1 DYNC1I2 DYNC1LI1 DYNC1LI2 DYSF EBNA1BP2 EBP ECE1 ECH1 ECHDC1 ECHS1 ECI2 EDC3 EDC4 EDF1 EEA1 EEF1B2 EEF1D EEF2 EFHD2 EFTUD2 EHD1 EHD2 EHD4 EIF2A EIF2AK2 EIF2B2 EIF2B3 EIF2B4 EIF2S1 EIF2S2 EIF3A EIF3B EIF3D EIF3E EIF3F EIF3G EIF3H EIF3I EIF3J EIF3K EIF3L EIF3M EIF4A1 EIF4A2 EIF4A3 EIF4B EIF4E EIF5 EIF5B EIF6 ELAC2 ELAVL1 ELMO1 ELMO2 ELOB ELOC EMC1 EMC2 EMC7 EMD EMG1 EML3 EML4 ENAH ENDOD1 ENG ENO1 ENSA EOGT EPB41 EPB41L2 EPB41L3 EPHX1 EPN2 EPRS1 EPS15 EPS15L1 ERAP1 ERAP2 ERC1 ERG ERGIC1 ERGIC3 ERH ERLEC1 ERLIN1 ERLIN2 ERMP1 ERO1A ERP29 ERP44 ESAM ESD ESYT1 ESYT2 ETF1 ETFA ETFB ETFDH ETHE1 EWSR1 EXOC1 EXOC2 EXOC3 EXOC4 EXOC5 EXOC7 EXOC8 EXOSC10 EXOSC2 EXOSC6 EXOSC9 EZR F11R FABP5 FADS2 FAF1 FAF2 FAHD1 FAM107B FAM114A1 FAM120A FAM162A FAM3C FAM50A FARSA FARSB FASN FASTKD4 FAU FBL FBLIM1 FCGRT FDFT1 FDPS FDXR FECH FEN1 FERMT2 FERMT3 FGB FGD5 FGF2 FGG FH FHL1 FHOD1 FIP1L1 FIS1 FKBP10 FKBP11 FKBP2 FKBP3 FKBP4 FKBP5 FKBP7 FKBP8 FKBP9 FLNA FLNC FLOT1 FLOT2 FMNL3 FN1 FNBP1L FNDC3A FNDC3B FNTA FOXK1 FRYL FSCN1 FSTL1 FTH1 FTL FTO FTSJ3 FUBP3 FUS FXN FXR1 FYCO1 FYTTD1 G3BP1 G3BP2 G6PD GAA GABPA GADD45GIP1 GAK GALK1 GALNT1 GALNT2 GALNT7 GAPDH GAR1 GART GATAD2A GATAD2B GBA1 GBE1 GBF1 GBP1 GBP2 GCDH GCLM GCN1 GDI1 GDI2 GEMIN5 GET3 GET4 GFPT1 GFUS GGCT GGH GGT5 GHITM GIGYF2 GIMAP1 GIMAP4 GIMAP8 GIPC1 GIT1 GJA1 GLB1 GLG1 GLIPR2 GLO1 GLOD4 GLRX3 GLYR1 GM2A GMDS GMPPA GMPPB GMPR GMPR2 GMPS GNA11 GNA13 GNAI2 GNAQ GNAS GNB1 GNG12 GNL1 GNL3 GNS GOLGA2 GOLGA3 GOLGA4 GOLIM4 GOLM1 GORASP2 GOSR1 GOT1 GOT2 GPAA1 GPD2 GPI GPS1 GPX1 GPX4 GPX8 GRB2 GRHPR GRPEL1 GRSF1 GSDMD GSR GSS GSTK1 GSTO1 GSTP1 GTF2F1 GTF2F2 GTF2I GTPBP4 GUK1 GUSB GYG1 GYS1 H1-0 H1-1 H1-10 H1-3 H1-4 H1-5 H4C1 H6PD HACD3 HADH HADHA HADHB HAGH HARS1 HAT1 HCCS HCFC1 HCLS1 HDAC1 HDAC2 HDGF HDGFL2 HDGFL3 HDHD5 HDLBP HEATR1 HEBP1 HEBP2 HERC4 HEXA HEXB HGS HIBADH HIBCH HINT1 HINT2 HIP1 HIP1R HK1 HLA-E HM13 HMGA1 HMGA2 HMGB2 HMGB3 HMGCL HMGCS1 HMGN1 HMOX1 HMOX2 HNRNPA0 HNRNPA2B1 HNRNPA3 HNRNPAB HNRNPD HNRNPF HNRNPH1 HNRNPH2 HNRNPH3 HNRNPK HNRNPL HNRNPLL HNRNPM HNRNPR HNRNPUL1 HOMER3 HOOK3 HP1BP3 HPRT1 HSD17B10 HSD17B11 HSD17B12 HSD17B4 HSP90AA1 HSP90AB1 HSP90B1 HSPA13 HSPA1A HSPA4 HSPA5 HSPA8 HSPA9 HSPB1 HSPD1 HSPE1 HSPG2 HTATIP2 HTATSF1 HTRA2 HUWE1 HYOU1 IARS1 IARS2 ICAM1 ICAM2 IDE IDH1 IDH2 IDH3A IDH3B IFI16 IGF2BP1 IGF2BP2 IGF2BP3 IGF2R IK IKBIP IL6ST ILF2 ILK ILKAP IMMT IMPA1 IMPDH1 IMPDH2 INF2 INPP5K IPO4 IPO5 IPO7 IPO9 IQGAP1 IRF2BP2 IRGQ ISOC1 IST1 ISYNA1 ITGA2 ITGA3 ITGA5 ITGAV ITGB1 ITGB3 ITGB5 ITPR2 ITPR3 ITPRID2 ITPRIP ITSN2 IVD IWS1 JAK1 JCAD JPT1 JUP KARS1 KCTD12 KDM1A KGD4 KHDRBS1 KHSRP KIF13B KIF2A KIF5B KLC1 KPNA2 KPNA3 KPNA4 KPNA6 KPNB1 KRR1 KRT18 KTN1 LACTB LAMA1 LAMA4 LAMB1 LAMB2 LAMC1 LAMP1 LAMTOR1 LAMTOR2 LANCL1 LAP3 LARP1 LARP4B LARP7 LARS1 LARS2 LAS1L LASP1 LBR LDHA LDHB LEMD2 LEMD3 LEO1 LETM1 LGALS1 LGALS3 LIG3 LIMS1 LIPA LMAN1 LMAN2 LMAN2L LMNA LMNB1 LMNB2 LNPEP LONP1 LPCAT1 LPCAT2 LPP LRBA LRPAP1 LRPPRC LRRC40 LRRC47 LRRC59 LRRC8A LRRC8C LRRFIP1 LSG1 LSM2 LSM3 LSM4 LSM6 LSS LTA4H LUC7L LUC7L3 LUZP1 LXN LYAR LYPLA1 LYPLA2 LZTFL1 M6PR MACROH2A1 MAD1L1 MAGED2 MAGT1 MAN2A1 MAN2B1 MANF MAOA MAP1B MAP1S MAP2K1 MAP2K2 MAP4 MAP7D1 MAPK1 MAPK14 MAPK3 MAPRE1 MAPRE2 MARCKS MARCKSL1 MAT2A MATR3 MAVS MBD2 MBOAT7 MCAM MCCC2 MCM2 MCM3 MCM4 MCM5 MCM6 MCM7 MCMBP MCRIP1 MCTS1 MDH1 MDH2 ME1 ME2 ME3 MESD METAP1 METAP2 MFAP1 MFN2 MGARP MGAT1 MGP MGST1 MGST3 MIA3 MICAL2 MIF MINPP1 MIX23 MLEC MMAB MMGT1 MMP14 MMRN1 MMRN2 MMS19 MMUT MOGS MOV10 MPHOSPH10 MPST MRE11 MRPL1 MRPL11 MRPL13 MRPL14 MRPL15 MRPL16 MRPL17 MRPL19 MRPL20 MRPL22 MRPL24 MRPL3 MRPL37 MRPL38 MRPL39 MRPL4 MRPL40 MRPL41 MRPL43 MRPL44 MRPL45 MRPL46 MRPL47 MRPL49 MRPL50 MRPL58 MRPL9 MRPS14 MRPS18B MRPS2 MRPS22 MRPS23 MRPS25 MRPS27 MRPS30 MRPS31 MRPS34 MRPS35 MRPS5 MRPS7 MRPS9 MRRF MRTO4 MSH2 MSMO1 MSN MT-CO2 MTA1 MTAP MTCH1 MTCH2 MTDH MTHFD1 MTHFD1L MTHFD2 MTOR MTPAP MTPN MTREX MTX1 MTX2 MVP MYADM MYBBP1A MYCT1 MYDGF MYEF2 MYG1 MYH10 MYH9 MYL6 MYO1B MYO1D MYO1E MYO5A MYO9B MYOF NAA10 NAA15 NAA38 NAA50 NACA NAE1 NAGA NAGK NANS NAPA NAPG NARS1 NAT10 NAXE NBAS NCBP1 NCBP2 NCBP3 NCEH1 NCK1 NCKAP1 NCLN NCOA5 NCSTN NDRG1 NDUFA10 NDUFA11 NDUFA12 NDUFA2 NDUFA6 NDUFA7 NDUFA8 NDUFA9 NDUFAF2 NDUFAF4 NDUFB1 NDUFB10 NDUFB3 NDUFB4 NDUFB5 NDUFB8 NDUFB9 NDUFS1 NDUFS2 NDUFS3 NDUFS4 NDUFS5 NDUFS8 NDUFV1 NDUFV2 NECAP2 NEDD4 NEK9 NELFB NELFE NEMF NENF NES NEU1 NFIB NFKB1 NFS1 NFU1 NFYC NHERF1 NHLRC2 NHP2 NIBAN2 NID1 NIFK NIP7 NIPSNAP1 NIPSNAP2 NIPSNAP3A NKRF NLN NME1 NME3 NMT1 NNMT NNT NOC2L NOL11 NOL6 NOL7 NOL9 NOLC1 NONO NOP14 NOP16 NOP2 NOP56 NOP58 NOS3 NOSIP NOVA2 NPEPPS NPLOC4 NQO1 NRDC NRP1 NRP2 NSA2 NSDHL NSF NSFL1C NSUN2 NT5DC2 NT5E NUCB1 NUCB2 NUCLEOLIN NUDC NUDCD1 NUDCD3 NUDT21 NUDT5 NUDT9 NUFIP2 NUMB NUP107 NUP133 NUP153 NUP155 NUP160 NUP188 NUP205 NUP214 NUP35 NUP37 NUP43 NUP50 NUP54 NUP58 NUP62 NUP85 NUP88 NUP93 NUP98 NUTF2 NXF1 OAT OCIAD1 OCIAD2 OGDH OGT OLA1 OPA1 OPTN OSBP OSBPL3 OSGEP OSTF1 OTUB1 OXA1L OXCT1 OXSR1 P3H1 P3H3 P3H4 P4HA2 P4HB PA2G4 PABPC4 PABPN1 PACSIN2 PAF1 PAFAH1B1 PAFAH1B2 PAFAH1B3 PAICS PAIP1 PAK2 PALM2AKAP2 PALMD PAPOLA PAPSS1 PAPSS2 PARK7 PARN PARP1 PARP4 PARVA PAWR PBDC1 PBRM1 PBXIP1 PCBD1 PCBP1 PCCA PCDH1 PCK2 PCM1 PCMT1 PCNA PCNP PCYOX1 PCYT1A PDAP1 PDCD10 PDCD11 PDCD4 PDCD5 PDCD6 PDCD6IP PDHA1 PDHB PDHX PDIA3 PDIA4 PDIA5 PDIA6 PDLIM1 PDLIM4 PDLIM5 PDLIM7 PDP1 PDPR PDS5A PDS5B PDXDC1 PDXK PEBP1 PECAM1 PEF1 PELP1 PEPD PES1 PEX11B PEX14 PFAS PFDN1 PFDN2 PFDN4 PFDN5 PFDN6 PFKL PFKM PFKP PFN1 PGAM1 PGAM5 PGD PGK1 PGLS PGM1 PGM2 PGM2L1 PGM3 PGRMC1 PGRMC2 PHB1 PHB2 PHF6 PHGDH PHPT1 PICALM PIGT PIK3C2A PIR PITPNA PITPNB PITRM1 PKM PKN2 PLAA PLBD2 PLCB3 PLCG1 PLD1 PLD3 PLEC PLEKHO2 PLIN2 PLIN3 PLOD1 PLOD2 PLOD3 PLPBP PLPP3 PLRG1 PLS3 PLXND1 PML PMM2 PMPCA PMPCB PMVK PNN PNP PNPLA6 PNPT1 PODXL POFUT1 POGLUT2 POGLUT3 POGZ POLD1 POLDIP2 POLDIP3 POLR1C POLR2A POLR2B POLR2C POLR2E POLR2H PON2 POP1 POR PPA1 PPA2 PPFIBP1 PPIA PPIB PPIC PPID PPIH PPIL1 PPIL4 PPM1A PPM1F PPM1G PPME1 PPOX PPP1CA PPP1CB PPP1R10 PPP1R12A PPP1R18 PPP1R7 PPP1R8 PPP1R9B PPP2R1A PPP2R2A PPP2R5D PPP3CA PPP3R1 PPP4R2 PPP4R3A PPP5C PPP6C PPP6R3 PPT1 PPWD1 PQBP1 PRCP PRDX1 PRDX2 PRDX3 PRDX4 PRDX5 PRDX6 PREB PREP PRKAA1 PRKAR1A PRKAR2A PRKAR2B PRKCSH PRKD2 PRKDC PRKRA PRMT1 PRMT5 PROCR PRP4K PRPF19 PRPF3 PRPF31 PRPF38A PRPF4 PRPF6 PRPF8 PRRC1 PRRC2C PRXL2A PSAT1 PSIP1 PSMA1 PSMA2 PSMA3 PSMA4 PSMA5 PSMA6 PSMA7 PSMB1 PSMB2 PSMB4 PSMB5 PSMB6 PSMB7 PSMB8 PSMC1 PSMC2 PSMC3 PSMC4 PSMC5 PSMC6 PSMD1 PSMD10 PSMD11 PSMD12 PSMD13 PSMD14 PSMD2 PSMD3 PSMD4 PSMD5 PSMD6 PSMD7 PSMD8 PSMD9 PSME1 PSME2 PSME3 PSME3IP1 PSME4 PSMF1 PSPC1 PTBP1 PTBP3 PTCD3 PTGES2 PTGES3 PTGFRN PTGR1 PTGS1 PTK2 PTMA PTMS PTPN1 PTPN11 PTPN12 PTPN23 PTPRB PTRH2 PTRHD1 PUF60 PUM1 PUM3 PUS1 PVR PWP2 PXDN PXN PYCR1 PYCR2 PYGB PYGL QDPR QKI QRICH1 RAB10 RAB11FIP5 RAB12 RAB13 RAB14 RAB18 RAB1A RAB1B RAB21 RAB27A RAB2A RAB32 RAB34 RAB35 RAB3D RAB3GAP2 RAB5B RAB5C RAB6A RAB7A RAB8A RAB8B RABAC1 RABEP2 RABGGTA RAC1 RAC2 RACK1 RAD21 RAD23A RAD23B RAD50 RAE1 RAI14 RALA RALB RALY RAN RANBP1 RANBP2 RANBP3 RANGAP1 RAP1GDS1 RAP2B RAPH1 RARS1 RASIP1 RBBP4 RBBP7 RBM10 RBM12 RBM14 RBM15 RBM17 RBM22 RBM25 RBM27 RBM28 RBM3 RBM34 RBM39 RBM5 RBM8A RBMS2 RBMX RBX1 RCC1 RCC2 RCN1 RCN2 RCN3 RDH11 RDX RECQL REEP5 RER1 REXO2 RFC2 RFC4 RFTN1 RFX1 RHEB RHOA RHOG RIOX1 RMDN1 RMDN3 RNF20 RNF213 RNF40 RNH1 RNPEP RNPS1 RO60 ROCK1 ROCK2 RP2 RPA1 RPA2 RPA3 RPF2 RPL10 RPL10A RPL11 RPL12 RPL13 RPL13A RPL14 RPL15 RPL17 RPL18 RPL18A RPL19 RPL21 RPL22 RPL23 RPL23A RPL24 RPL27 RPL27A RPL28 RPL29 RPL3 RPL30 RPL31 RPL32 RPL34 RPL35 RPL35A RPL36 RPL37A RPL38 RPL4 RPL5 RPL7 RPL7A RPL8 RPL9 RPLP2 RPN1 RPN2 RPP30 RPP40 RPRD1B RPRD2 RPS10 RPS11 RPS12 RPS13 RPS14 RPS15 RPS16 RPS18 RPS19 RPS2 RPS20 RPS21 RPS23 RPS24 RPS25 RPS27 RPS27L RPS28 RPS29 RPS3 RPS3A RPS4X RPS4Y1 RPS5 RPS6 RPS7 RPS8 RPS9 RRAS RRAS2 RRBP1 RRM1 RRP1 RRP12 RRP15 RRP1B RRP9 RRS1 RSL1D1 RSU1 RTCB RTF1 RTN3 RTN4 RTRAF RUVBL1 RUVBL2 S100A10 S100A11 S100A13 S100A16 S100A6 SACM1L SAE1 SAFB SAFB2 SAMHD1 SAMM50 SAP18 SAR1A SARS2 SART1 SART3 SBDS SCAF4 SCAMP1 SCAMP2 SCAMP3 SCARB1 SCARB2 SCCPDH SCFD1 SCO1 SCP2 SCPEP1 SCRIB SCRN1 SCYL1 SDCBP SDF2 SDF2L1 SDF4 SDHA SDHB SEC13 SEC16A SEC22B SEC23A SEC23B SEC23IP SEC24A SEC24B SEC24C SEC24D SEC31A SEC61A1 SEC61B SEC61G SEC62 SEC63 SEH1L SELENBP1 SEPHS1 SERPINB1 SERPINB6 SERPINB8 SERPINB9 SERPINE1 SERPINH1 SET SF3A1 SF3A2 SF3A3 SF3B1 SF3B2 SF3B3 SF3B4 SF3B5 SF3B6 SFPQ SFXN1 SFXN3 SGSH SH3BGRL SH3BGRL3 SH3GL1 SH3GLB1 SH3PXD2B SHANK3 SHMT2 SIAE SIN3A SIPA1 SKIC2 SKIC3 SKIC8 SKP1 SLC16A1 SLC16A3 SLC25A1 SLC25A11 SLC25A12 SLC25A13 SLC25A22 SLC25A24 SLC25A3 SLC25A4 SLC25A5 SLC25A6 SLC27A4 SLC2A1 SLC35B2 SLC3A2 SLC44A2 SLIRP SLK SLTM SMARCA4 SMARCA5 SMARCC1 SMARCC2 SMARCD1 SMARCD2 SMARCE1 SMC1A SMC2 SMC3 SMC4 SMCHD1 SMNDC1 SMS SMU1 SNAP23 SNAP29 SNCA SND1 SNRNP200 SNRNP70 SNRPA SNRPA1 SNRPB2 SNRPC SNRPD1 SNRPD2 SNRPD3 SNRPE SNRPF SNRPG SNTB2 SNU13 SNW1 SNX1 SNX12 SNX2 SNX3 SNX4 SNX6 SNX9 SOD1 SOD2 SON SORBS2 SORBS3 SORD SP100 SPAG7 SPARC SPART SPATS2L SPCS2 SPCS3 SPECC1L SPR SPRYD4 SPTBN1 SPTLC1 SPTLC2 SQOR SQSTM1 SREK1 SRGAP2 SRI SRM SRP14 SRP19 SRP54 SRP68 SRP72 SRP9 SRPRA SRPRB SRRM1 SRRM2 SRRT SRSF1 SRSF10 SRSF11 SRSF3 SRSF4 SRSF5 SRSF6 SRSF7 SRSF9 SSB SSBP1 SSR1 SSR3 SSR4 SSRP1 ST13 STAB1 STAM STAM2 STAT1 STAT3 STAT6 STAU1 STIM1 STING1 STIP1 STK10 STK24 STMN1 STOM STOML2 STRAP STT3A STT3B STX12 STX4 STX6 STX7 STX8 STXBP2 STXBP3 SUB1 SUCLA2 SUCLG1 SUCLG2 SUGT1 SULT1B1 SULT1E1 SUMF2 SUMO1 SUMO2 SUN2 SUPT16H SUPT5H SUPT6H SURF4 SVIL SWAP70 SYMPK SYNCRIP SYNE1 SYNE2 SYNE3 SYNJ2BP SYNM SYNPO SYPL1 SYTL4 TACC1 TAF15 TAGLN2 TALDO1 TAMM41 TAP1 TARDBP TARS1 TAX1BP3 TBC1D15 TBC1D4 TBCA TBCD TBK1 TBL1XR1 TBL2 TBL3 TCEA1 TCERG1 TCF25 TCOF1 TCP1 TECR TES TEX10 TEX264 TFAM TFG TFIP11 TFRC TGM2 TGOLN2 THBS1 THOC1 THOC2 THOC5 THOP1 THRAP3 THUMPD1 THYN1 TIAL1 TIE1 TIGAR TIMCC TIMM13 TIMM44 TIMM50 TIMM9 TINAGL1 TIPRL TJP2 TKT TLN1 TM9SF2 TM9SF3 TM9SF4 TMCC3 TMCO1 TMED10 TMED2 TMED3 TMED4 TMED5 TMED9 TMEM109 TMEM126A TMEM165 TMEM205 TMEM214 TMEM33 TMEM43 TMEM70 TMEM87A TMOD3 TMPO TMTC3 TMX1 TMX3 TNPO1 TOLLIP TOM1 TOMM22 TOMM34 TOMM40 TOMM70 TOP1 TOP2B TOR1A TOR1AIP2 TOR1B TP53BP1 TP53I3 TPD52L2 TPI1 TPM4 TPP1 TPP2 TPR TPT1 TRA2A TRA2B TRAP1 TRAPPC3 TRIM22 TRIM25 TRIM28 TRIOBP TRIP10 TRIP13 TRIR TRMT10C TSFM TSG101 TSLIG3A TSLIG3B TSN TSNAX TSPO TSR1 TST TTLL12 TTYH3 TUBB TUBB6 TUFM TWF1 TWF2 TXLNA TXN TXNDC12 TXNDC5 TXNL1 TXNRD1 TXNRD2 U2AF1 U2AF2 U2SURP UAP1 UBA1 UBA2 UBA3 UBA6 UBAP2 UBE2H UBE2I UBE2J1 UBE2K UBE2L3 UBE2M UBE2O UBE2Z UBE3A UBE3C UBLCP1 UBQLN2 UBR4 UBTF UBXN1 UBXN4 UCHL1 UCHL3 UCHL5 UFD1 UFL1 UFSP2 UGDH UGGT1 UMPS UNC45A UPF1 UQCC1 UQCR10 UQCRB UQCRC1 UQCRC2 UQCRQ UROD USO1 USP10 USP14 USP15 USP39 USP5 USP7 UTP11 UTP14A UTP15 UTP18 UTP3 UTRN VAMP3 VAMP5 VAMP7 VAMP8 VAPB VARS1 VASP VAT1 VBP1 VCL VCP VDAC1 VDAC2 VDAC3 VIM VPS11 VPS13C VPS16 VPS18 VPS26A VPS26B VPS29 VPS35 VPS45 VPS4B VRK1 VTA1 VTI1B VWF WARS1 WASF2 WASHC3 WASHC4 WASHC5 WBP11 WBP2 WDFY1 WDR1 WDR12 WDR18 WDR26 WDR3 WDR33 WDR36 WDR43 WDR5 WDR74 WDR75 WDR82 WFS1 WNK1 WRNIP1 WTAP XAB2 XPNPEP1 XPO1 XPO5 XPO7 XPOT XRCC1 XRCC5 XRCC6 XRN2 YAP1 YARS1 YARS2 YBX1 YES1 YIF1A YIF1B YIPF5 YKT6 YLPM1 YME1L1 YTHDC1 YTHDF2 YTHDF3 YWHAB YWHAE YWHAG YWHAH YWHAQ YWHAZ ZC3H14 ZC3H15 ZC3H4 ZC3HAV1 ZDHHC13 ZFPL1 ZFR ZMPSTE24 ZMYND8 ZNF22 ZNF326 ZNF622 ZNF638 ZRANB2 ZYX
